Gene lists read by software from the paper's tables and supplementary files (Rummagene). Names were converted to human gene symbols, whatever the organism studied; row order is not kept.

Genes (5): PIK3CA, KRAS, TP53, EGFR, CDKN2A
Column: cancers-17-00996.nxml-Table_2-Genes

Genes (23): MMP2, VIM, AKT3, ERP44, E2F1, ARPP19, MTOR, POU2F1, UPF1, PDK1, GADD45A, TRIM44, CDK4, PRR11, DLX6, HMGA1, GFPT1, IRS1, DLK1, WEE1, YAP1, AKT1, PTEN
Column: cancers-17-00996.nxml-Table_3-lncRNA

Paper: PMC11940503
